Paper: PMC8879971
Gene lists read by software from the paper's tables and supplementary files (Rummagene). Names were converted to human gene symbols, whatever the organism studied; row order is not kept.

Column: materials-15-01474.nxml--Analyte
Caption: without antibiotics. From the 27 analytes assessed, 14 presented detectable levels, as described in **Table 1**  Content of released growth factors and inflammatory mediators by sticky bone preparations produced with the SBPD®, after 7 days of immersion in culture medium. Results indicate the mean ± SD of three biological replicates with three technical replicates. An asterisk indicates a significant difference between groups (p < 0.05)Regular Sticky BoneVEGFPDGF-BBBasic FGFGM-CSFIL-6IL-5IL-15IL-1RAIL-10MCP-1MIP-1bEotaxinRANTESIP-10
Genes (8): IL10, IL5, IL6, CXCL10, CCL2, IL15, VEGFA, CCL5
